Paper: PMC10620420
Gene lists read by software from the paper's tables and supplementary files (Rummagene). Names were converted to human gene symbols, whatever the organism studied; row order is not kept.

Column: 41598_2023_44965_MOESM1_ESM.docx-0-Gene_name
Caption: two MM patients and two HCs. Analysis of RNA-seq data of samples shows that **1**  Supplementary Table 1
Genes (9): TMSB4X MT-ND2 ACTB MT-ND6 MT-CYB PABPC1 AHNAK MT-CO2 MYH9

Column: 41598_2023_Article_44965.nxml--Unnamed_0
Caption: counts and declining the p-value resulted in 23 DEGs (Fig. 7b; adjusted p-value < **1**)  Up-regulated and down-regulated genes in MM lymphocytes compared to healthy individuals27,28Up-regulatedMT-CO2MT-ND2MT-ND6MTRNR2L12MYH9Down-regulatedACTBAHNAKFLNATMSB4XPABPC1
Genes (9): MT-CO2 TMSB4X AHNAK FLNA ACTB MT-ND2 PABPC1 MT-ND6 MYH9
